Paper: PMC7494969
Gene lists read by software from the paper's tables and supplementary files (Rummagene). Names were converted to human gene symbols, whatever the organism studied; row order is not kept.

Column: fgene-11-00988.nxml--Unnamed_0
Caption: expression data using β-actin (as endogenous reference genes). The primer sequences are shown in **Table 1**  Primers used in quantitative real-time PCR experimentsβ -actinForwardReverseHECTD1SRSF5SRSF1HERC2TNPO1
Genes (5): HECTD1, HERC2, SRSF1, SRSF5, TNPO1
